Gene lists read by software from the paper's tables and supplementary files (Rummagene). Names were converted to human gene symbols, whatever the organism studied; row order is not kept.

Genes (430): A2M, ACMSD, ADAMTS1, ADAMTS2, ADAMTSL2, AEBP1, AFP, AHSG, AKR7A3, ALDOC, ALPL, ANG, ANGPTL1, ANGPTL4, ANLN, APLNR, APOA4, APOA5, AQP1, ARL4D, ASF1B, ASPG, ASPHD1, ASPM, ASPN, ATAD2, AURKA, AURKB, BASP1, BEX2, BGN, BIRC5, BRPF3, BST2, BUB1, BUB1B, C11orf96, C1QTNF1, C6, C6orf62, C7, C8A, C8G, C9, CACNA1H, CAP2, CBX1, CCDC3, CCDC34, CCDC80, CCHCR1, CCL19, CCL21, CCNA2, CCNB1, CCNB2, CD14, CDA, CDC20, CDC25C, CDC45, CDC6, CDCA3, CDCA5, CDCA8, CDK1, CDKN3, CDT1, CEBPA, CENPA, CENPF, CENPM, CENPQ, CENPV, CENPW, CFHR4, CFI, CHI3L1, CHKA, CHST13, CKS2, CLDN5, CLEC11A, CLEC3B, CLIC1, CLRN3, CMTR1, COL14A1, COL1A1, COL1A2, COL3A1, COL4A2, COL5A1, COL6A2, CRISPLD2, CRP, CRYAB, CTNNAL1, CTSV, CUTA, CXCL12, CXCL2, CYP2C8, CYP4F12, CYP7A1, DCN, DDAH2, DDX39B, DEFB1, DEK, DHCR7, DHODH, DHX16, DIO1, DKK1, DLGAP5, DNASE1L3, DPP4, DPP7, DPT, DSN1, DSP, DTL, DUSP1, DUSP9, E2F1, EBP, ECT2, EEF1A2, EFEMP1, EGR1, EHMT2, ELN, ELOVL2, EMILIN1, EMP1, ENDOD1, ENG, ENHO, ENPP3, ETNPPL, EZH2, FADS1, FAM111B, FAM3B, FANCE, FANCI, FASN, FBLN2, FBLN5, FBXO46, FCN3, FDFT1, FDPS, FEN1, FGA, FGB, FGL1, FMOD, FNDC4, FOS, FOSB, FOXA2, FOXM1, FOXP4, FOXRED2, FSTL3, G6PD, GADD45B, GAS6, GEM, GGH, GGT5, GINS1, GJA4, GLO1, GMNN, GPAM, GPANK1, GPC3, GSTA4, GTPBP2, GTSE1, H2AX, HAMP, HAUS4, HEYL, HGFAC, HJURP, HLA-DPA1, HMGA1, HMGB2, HMGCR, HMGCS1, HMMR, HP, HPGD, HSD17B14, HSP90AB1, HSPB6, HYAL3, ID1, IDI1, IFITM1, IFITM2, IGF2BP2, IGFBP5, IGFBP7, ILRUN, INMT, ISLR, JUNB, KCTD6, KDM8, KIF11, KIF18B, KIF20A, KIF2C, KIF4A, KIFC1, KLB, KLF2, KLHDC3, KNDC1, KPNA2, LAMC3, LAPTM4B, LBP, LCN2, LMNB1, LRCOL1, LRG1, LRRC32, LSM2, LSS, LTBP2, LTBP4, LUM, MBL2, MBNL3, MCM2, MCM3, MCM4, MCM5, MCM6, MCM7, MDC1, MDK, MEA1, MELK, MEP1A, METRN, METRNL, MFAP4, MFSD2A, MGP, MKI67, MMP2, MRPS10, MSC, MT2A, MTCH1, MXRA8, MYBL2, MYH4, MYL9, NCAPD2, NCAPG, NCAPH, NDC80, NDRG1, NEK2, NELFE, NEU1, NFYA, NGFR, NNMT, NOL7, NPC1L1, NPDC1, NPM3, NRM, NT5DC2, NUF2, NUP153, NUSAP1, OGDHL, OIP5, PACSIN3, PAEP, PBK, PCK1, PCLAF, PCNA, PCOLCE2, PCSK9, PEG10, PEG3, PFDN6, PHGDH, PHLDA3, PHYHIPL, PLA2G2A, PLK1, PLPPR1, PODN, PPIL1, PPP2R5D, PRC1, PRELP, PRIM1, PRR11, PRRC2A, PSPH, PTGDS, PTTG1, RACGAP1, RAD51AP1, RAMP3, RASD1, RASL10B, RECQL4, RFC4, RHBG, RING1, RNASEH2A, RNF157, RNF43, RPS10, RPS18, RRM2, SAA1, SAA2, SAA2-SAA4, SACK1D, SAYSD1, SCARA3, SCD, SCGN, SDS, SEMA6C, SEZ6L2, SGCE, SHBG, SKA1, SKA3, SKP2, SLC16A1, SLC1A1, SLC22A1, SLC26A6, SLC29A1, SLC2A4RG, SLC35B2, SLC39A5, SLCO2A1, SLPI, SMC3, SMLR1, SMOC2, SNRPB, SNRPC, SOAT2, SOCS3, SOD3, SOX12, SP5, SPAG5, SPC24, SPC25, SQLE, SRPK1, SRPX, SSX1, STMN1, SULT1E1, TACC3, TAF11, TAGLN, TARBP1, TAT, TBCC, TCF19, TCIM, TDO2, TDRKH, TESC, TF, THBD, THBS2, TIMELESS, TIMP1, TK1, TLCD1, TMEM14A, TMEM14B, TMEM14C, TMEM170B, TMEM204, TMEM97, TMPO, TOP2A, TPX2, TRIM24, TRIP13, TROAP, TSC22D3, TTC36, TTK, TUBB, TUBB4A, TUBG1, TYMS, UBE2C, UBE2T, UGT1A9, UGT2B10, UGT2B7, UNC93A, UPK3A, VCAN, VIL1, VSNL1, VWCE, WDR76, WRNIP1, XPO5, ZBTB12, ZNF367, ZWINT
Column: 12885_2024_12927_MOESM4_ESM.xlsx-Supplementary_Table_1-Supplementary_Table_1_Differential_genes

Paper: PMC11492659
